Paper: PMC9034757
Source: Rummagene, which extracts columns of genes from supplementary tables. Genes are given as human symbols even where the study used another organism, and not in the table's order.

Column: enu-eN-NWR-0119-22-s07.xls-DLS_Males-Kinase_Gene
Genes (141): IKBKB, DYRK2, PAK4, CAMK4, CAMK2G, CDK1, RPS6KA1, CDKL5, STK39, GRK5, CLK1, SRPK1, STK11, PRKCI, BCR, NTRK1, PLK2, CDK6, PDK2, PRKACG, ERBB2, PRKG2, ACVR2B, GRK2, DMPK, AURKA, GRK1, PDK1, PDK3, CDK4, CHUK, CSNK1D, PRKCG, MAPK3, MAP2K2, MAP2K7, MARK1, DYRK1A, TGFBR2, ATM, SRC, TTBK2, PRKAA2, AURKB, SRRM1, PRKCD, MAP2K3, PRKCA, NEK2, PRKDC, CDK9, RPS6KA3, MINK1, PRKCB, AKT1, CDK16, PRKAA1, MAP2K1, MET, TTK, PDPK1, MAPK10, PRKACB, CDK3, CSNK1G3, PDK4, RPS6KB1, ACTR2, PAK2, CSNK1A1, PKD1, MAP2K5, PLK1, CAMK1, PAK3, CAMK2B, CSNK1E, CHEK1, MAP2K6, ATR, NEK1, CSNK1G2, MAPK8, PAK6, MAPK14, DAPK1, GSK3A, CILK1, NTRK2, PRKCH, CAMK2A, ROCK2, PAK1, PRKG1, RPS6KA2, CDK19, BCKDK, PRKCQ, ROCK1, CDC42BPB, CDK5, SGK3, EIF2AK2, HIPK2, CLK2, AKT3, CDK2, NLK, RPS6KB2, CAMK2D, MARK4, FYN, AKT2, GSK3B, RAF1, PRKCZ, KIT, CHEK2, MAPK12, CSNK2A1, CLK4, MAPK13, CSNK2A2, PIM1, INSR, SGK1, UHMK1, CSNK1G1, PRKCE, MAPKAPK5, CDC42BPA, MAP2K4, MAPK7, MAPK1, MAPKAPK3, PRKACA, MAP4K4, ARAF, CDK7, MAPK11, MAPKAPK2

Column: enu-eN-NWR-0119-22-s07.xls-DLS_Females-Kinase_Gene
Genes (46): MAPK13, MAPK1, CSNK1A1, PRKACB, ROCK2, PAK1, GSK3A, PRKCD, TTK, ARAF, CDK7, CSNK2A1, CDK16, PRKCG, PAK2, PRKCB, AKT1, PRKACG, CDK4, CAMK2A, TGFBR2, MARK4, PRKACA, PRKCI, MAPK3, CLK4, PAK4, CDK5, RPS6KA2, CDK6, GSK3B, MAPK11, PRKG1, CLK1, CDK1, PRKCZ, RAF1, PRKCE, CLK2, CDK2, MAPK12, MAPK8, PRKCA, CSNK1D, CDK19, PRKG2

Column: enu-eN-NWR-0119-22-s07.xls-DMS_Males-Kinase_Gene; enu-eN-NWR-0119-22-s07.xls-DMS_Females-Kinase_Gene
Genes (134): PRKCA, RPS6KA1, NEK1, MAPK13, PRKDC, PAK1, PLK2, SGK3, MAPK1, ATM, MARK4, PRKCQ, CAMK2A, DAPK1, EIF2AK2, PRKCE, CDK6, MAPK12, PRKACA, MAP2K6, CAMK4, MAP4K4, PRKAA2, CDK3, PDK3, CDKL5, AURKA, ARAF, ROCK1, CAMK1, MAP2K7, MAPKAPK5, TLK1, NEK2, PDK4, PAK4, CAMK2D, PRKACB, ROCK2, PKD1, CDK7, STK11, PRKCG, PRKCB, MARK1, CDK16, CDK9, ACVR2B, AKT2, TGFBR2, STK39, CSNK1E, CSNK1A1, ATR, GRK2, PRKCH, PDK1, MAP2K5, SRRM1, PAK3, MAP2K2, MAPK11, TTBK2, CDK19, TTK, MAPKAPK2, MAPKAPK3, FYN, CLK2, PRKG2, MAP2K4, CAMK2G, MAP2K3, CDK1, CDK4, CSNK2A1, CDK2, CSNK1D, MAPK3, MINK1, ERBB2, PRKCI, GRK3, RPS6KB1, CSNK1G1, RPS6KB2, DMPK, CHEK2, AURKB, PAK6, CAMK2B, CLK4, PDK2, GRK1, GSK3B, PRKCD, PLK1, PRKG1, CHUK, CDK5, SRC, NLK, ACTR2, PRKACG, PRKCZ, TRPM6, CILK1, CDC42BPA, PAK2, RAF1, CHEK1, UHMK1, STK26, CDC7, BCKDK, DYRK2, SGK1, CLK1, MET, MAPK7, GSK3A, PIM1, RPS6KA2, PRKAA1, AKT3, RPS6KA3, PDPK1, CSNK2A2, CDC42BPB, SRPK1, HIPK2, AKT1, MAPK8, IKBKB
